Source: Rummagene, which extracts columns of genes from supplementary tables. Genes are given as human symbols even where the study used another organism, and not in the table's order.

Genes (15): PIGA, PIGQ, PGAP2, PGAP1, PIGM, ST3GAL3, PGAP3, PIGV, B4GALNT1, PIGL, PIGO, PIGN, PIGT, PIGW, ST3GAL5
Column: v1.xml-Table_1-Gene

Paper: PMC4373530
